Gene lists read by software from the paper's tables and supplementary files (Rummagene). Names were converted to human gene symbols, whatever the organism studied; row order is not kept.

Genes (590): TEAD4, MEOX1, NFATC3, KLF14, TBX20, PBX2, PDX1, MEF2A, PRDM9, MEF2B, SMAD3, MEIS3, CREB3, E2F8, CLOCK, IRF7, ZFP57, HOXC11, RUNX3, ETV1, PATZ1, MYF5, PAX4, ZBTB14, NR2C2, ELF3, POU2F3, PAX6, BNC2, MSX1, DMRTC2, SOX4, MAFA, ETV3, POU2F1, ONECUT3, LHX6, ZNF148, TEAD3, RFX3, SP9, POU4F3, FOXC1, LBX1, HES6, RXRB, PRDM1, MSC, IRF6, TCF7L1, EOMES, SCRT1, ZBED1, VENTX, BCL6B, ZNF682, MSX2, POU4F2, ZNF354C, ZNF416, OVOL2, FOXO6, BARHL1, PITX2, FOXD1, ELK1, CREB3L4, ZNF582, RHOXF1, PKNOX1, SATB1, NFKB2, FOXK1, SNAI1, SOX9, ZNF8, NFYA, VAX1, NKX2-2, ZSCAN29, NKX2-8, ZBED2, E2F4, RFX2, ZBTB33, HIF1A, IRF2, TFAP2B, TFE3, FOXN3, GCM1, THRA, ETS1, FOXD2, TBX19, BATF, TGIF2LY, ZKSCAN3, SIX1, THAP1, LMX1B, PITX3, FEV, LHX9, TP63, RBPJ, ATOH7, POU3F2, KLF6, HOXA6, ATF6, JUN, PAX9, DMRTA1, ZNF410, TBR1, E2F7, CDX4, ZNF667, HOXB7, IRF8, FOXI1, FOXE1, ETV6, HOXB9, MTF1, MXI1, KLF1, HAND2, HOXB13, DRGX, RORC, GFI1, OLIG2, DPRX, BHLHE22, MYC, STAT1, CDX2, PITX1, ZNF449, NEUROD1, FERD3L, CREB3L1, FOXB1, BACH1, ZNF143, SIX2, VSX2, HOXD9, ZNF324, PKNOX2, CUX2, TLX2, SNAI3, NR2C1, MITF, GBX2, ZNF281, MYB, TP73, KLF7, GLIS2, LIN54, CEBPB, NFE2, BACH2, FOXA1, SOX15, NR5A1, BCL6, POU6F2, SOX10, IKZF1, HOXB4, ZNF530, OVOL1, ZNF282, ZNF707, ZNF140, FOXA2, NR6A1, GRHL1, ATF2, NFIA, ISX, ZKSCAN1, OLIG1, VEZF1, NFIX, NFKB1, FOXP3, CTCF, PHOX2A, NR4A2, HOXD10, GATA2, ONECUT1, HOXC10, NR1D2, TWIST1, FOXP1, KLF9, CUX1, OSR2, HOXA5, MEOX2, UNCX, FOXK2, KLF10, TBX18, ETV4, MZF1, IRF9, ATF4, CREB1, ZNF257, GATA1, FOXO4, ZIC5, TCF7, ZNF816, ESR2, FIGLA, MNX1, GSX2, TFAP2E, HOXB6, DMRT3, TCF21, NHLH1, KLF13, KLF11, EBF3, TBX3, ISL2, KLF16, EGR1, HSF2, HINFP, ZNF211, GLIS3, TCF7L2, LHX2, LMX1A, TFAP2C, ZNF454, HOXA2, TBX21, TCF3, IRF5, DUX4, ERF, ETS2, FOSL2, RFX7, BSX, ESRRA, NKX2-3, ZNF675, JUNB, TFAP2A, PAX3, SPIC, HES7, PHOX2B, ASCL1, ZNF85, HEY1, HOXA9, BATF3, TCFL5, ZNF76, TGIF2, SP2, POU1F1, RARG, HESX1, HNF4A, HOXB5, OLIG3, LHX5, HOXD4, ZNF135, XBP1, PAX1, GMEB2, FOXG1, CREM, RFX1, FOXP2, KLF2, MYOG, ZNF460, NR1I3, HOXC9, GRHL2, ZNF189, E2F2, OTX2, SOX18, NR4A1, TCF12, EGR4, MAF, LBX2, TGIF1, HEY2, TBP, HOXB8, PPARG, SRF, EGR3, POU3F3, GSX1, ESR1, ZNF16, SP8, ZNF680, EGR2, ZBTB7A, ZNF331, GATA4, ZNF740, HMBOX1, NKX6-2, PAX2, ATF3, MYBL1, HES1, E2F3, SP3, INSM1, SP1, MLX, TBX5, USF1, ZIC4, ZNF708, KLF4, GLI3, TBX4, HOXA10, TFCP2, NKX6-1, TBX15, GATA6, HOXD11, NFATC4, BHLHA15, PBX1, ZNF317, JUND, EVX1, OTX1, NR1I2, SOX2, ESX1, PBX3, HNF1B, ZBTB12, FOXA3, ELF1, ZBTB18, KLF17, ZNF610, TRPS1, ZNF549, HSF1, RARA, ZIC1, ZNF24, TFAP4, SOX12, ZNF343, ZNF341, HLF, HOXC4, BHLHE23, ONECUT2, ETV5, SMAD2, FOS, SRY, PAX5, PRRX1, SMAD5, GSC, KLF12, TBXT, ZFP42, NR2F6, FOXC2, MAZ, SOX13, NOTO, DLX1, POU3F4, SOX8, TCF4, EN1, POU4F1, NFIB, PROP1, SHOX, KLF3, THRB, BARX1, ZNF528, NFYB, GATA5, IRF4, SPIB, REST, PPARD, HNF4G, FOXL1, ZNF274, RFX5, CTCFL, ZNF384, VSX1, MEIS1, CDX1, SNAI2, BHLHE40, ZNF684, DLX6, SOX14, EMX1, RFX4, RARB, ZNF784, HSF4, EMX2, MAX, ARNT2, MEF2C, FOXH1, PLAGL2, VAX2, ELK4, ZIM3, RORA, USF2, ESRRB, STAT3, ZNF417, POU6F1, TFEC, ZNF214, RUNX2, NKX2-4, EHF, ZNF669, ZSCAN31, NR1D1, TEAD2, GABPA, CEBPE, KLF15, SP4, RXRG, MEF2D, TBX2, RORB, MNT, SP5, NR3C1, FOXD3, SOHLH2, TP53, POU5F1, ARGFX, HIC2, DMRTA2, HOXC12, TFEB, CEBPD, SOX21, YY2, RAX, EN2, HOXA7, ZNF768, ZFP14, ZNF263, MYF6, POU5F1B, ZBTB7B, ZNF418, BHLHE41, NKX2-5, ZNF574, HOXA4, NEUROG1, GSC2, HOXC8, DUXA, IRF3, ZKSCAN5, EBF1, PLAG1, ZNF354A, ELF2, CEBPA, FLI1, MGA, CEBPG, ZNF382, FOXF2, SCRT2, OSR1, SREBF1, ELK3, GCM2, RAX2, ZNF652, ZBTB6, ZNF320, SPDEF, HOXD8, NEUROG2, ETV7, NFYC, ZNF75D, NRL, SREBF2, MEIS2, E2F6, NKX6-3, MSANTD3, ATF7, NR2F1, NR2F2, NHLH2, HNF1A, NFIL3, ZNF136, ZBTB32, HOXC13, TEF, HOXD3, NFIC, HOXA1, HOXB2, ZSCAN4, MLXIPL, MYCN, TGIF2LX, PRRX2, ZEB1, ELF4, ZNF701, HES5, BARHL2, BARX2, GBX1, FOSL1, POU3F1, REL, JDP2, TFDP1, MYOD1, ETV2, RELA, NR3C2, MAFK, E2F1, KLF5, MYBL2, TEAD1, ZNF93, EVX2, TBX1, GLIS1, ZBTB7C, HOXD12, MIXL1, ZBTB26, HOXB3, DBP, RREB1, POU2F2, HES2, RELB, ALX3, ZNF692, MAFF, PROX1
Column: 41598_2024_66811_MOESM4_ESM.xlsx-Table_S3-name

Genes (38): NFKB1, TCF7, ONECUT2, NR1H2, SNAI2, NFYA, FOSL1, SOX2, RFX2, FOSB, JUND, TEAD1, HNF4A, RFX3, SOX9, CTCF, JUNB, NR2C2, NR2F1, TCF7L2, SOX10, RFX1, RFX5, PHOX2B, SNAI1, FOS, NR4A1, RORA, PPARD, MEIS1, ZEB1, FOSL2, SOX4, NR4A2, NR2F2, TEAD4, MEF2A, MEF2D
Column: 41598_2024_66811_MOESM5_ESM.xlsx-DiffTF_TargetGenes-Transcription_factor

Genes (589): THBS1, PTGDS, CXCR4, CCR2, ASAP2, TLX2, HYAL1, ITGAX, HEY1, SERPINB1, MCL1, HPGD, LRIG2, HPSE, SOCS3, NR5A1, NPY, PKP3, CSNK2A1, FOSL1, CD58, CBS, TFPI2, IRF7, E2F1, IFNB1, SOX7, MDM2, TUBB3, CLDN3, ANGPTL4, CXCL8, CYP11A1, SLC6A4, IGF2BP2, STARD7, TLR7, EBI3, SRR, IL1B, MUC5B, PLAU, APOA5, TAP2, SLC2A4, BMP4, CYP27B1, MBP, EGFR, KLF4, PTPN6, CCL20, GKN2, NPC1L1, CCL19, YY1, FOXP3, CCND2, RGS4, NAIP, SELE, ISL1, APOM, TRAF2, IPO13, MEF2A, JUN, APOC3, CXCL12, SLC6A3, MAPK7, TGFB1, ITGA9, TNF, IL2, CD86, IL12B, FLT4, PBXIP1, CCL22, CYP2C8, PMP22, TNFSF13B, LAMC2, TLR9, IRF1, HSD3B2, HLA-DRB4, BRCA2, CCNA2, NES, VIM, FAF1, CCR5, SRF, GH1, FGF8, PTHLH, SEMA6A, SQSTM1, IL1RN, TERT, PTEN, CASP9, MUC1, SOX18, MUC6, CDKN2A, TNFRSF9, LCN2, SHBG, ABCG8, PLAUR, CCR7, BTG2, NFKB1, PTAFR, SOX3, SLC26A3, ITGB3, ABCG4, VCAM1, POU2F2, CYP2C9, HSPH1, SERPINA3, AKT1, ABCG2, SFTPD, NKX3-1, TLR3, CIITA, HLA-DQB2, HSPA5, HMOX1, LHX3, EZR, OLR1, BHMT, GCK, BIRC3, MAPK14, CTSB, CD70, CCL5, NPPB, TBX21, MTTP, IL5, HDAC1, JUNB, SOD1, SOD2, COL7A1, COL11A2, SNAI2, IER3, HAX1, DCC, STAT4, GRHL2, GSK3A, NFKBIZ, ETNK2, SOST, PTPRG, RNASE2, IL6, HLA-DQA1, MUC5AC, CRHR1, NCOR2, MAT2A, FGF1, CD40, PSMB9, FOXO3, AKR1C4, ACVRL1, STAT3, PIGR, FBP1, PDHA1, STAR, SHH, RBL2, NRF1, CFLAR, TNFSF14, GADD45A, ABCC3, BST1, SAA1, CCK, BCL3, HOXB7, MYB, CEACAM1, HECA, TLR2, DDIT3, MYC, CREB3, NQO2, FGF4, SP3, DHX9, APP, SERPINE1, UGT2B15, LPIN1, TFF3, TNFRSF13C, TP53, EDN1, MELTF, NOX5, PROX1, IL3, PCSK9, CYP3A7, GFAP, TNFRSF10A, FOXA1, TAP1, FOS, COL1A2, IL4, OXTR, BCL2L1, TRIM21, BIRC5, CD83, NANOG, HNF1A, ITGB4, COL1A1, LPL, CAT, ATM, CSF1, FGFBP1, GADD45G, IFNG, TSLP, CSTA, SLC25A27, ERAP2, CARD8, IL21, ADORA1, TF, KMT2A, TNC, CCL4, BBC3, SAT1, DR1, IL17C, CCL13, PTGER4, TIMP2, NPSR1, PLIN1, SLC22A6, TFAP2A, OXT, UBE2D3, CXCL2, MAP1A, MUC2, CTCF, C1QTNF5, POU5F1, CYP2E1, PSMB10, SFTPA1, HEY2, MKI67, ITGAL, FABP2, CXCL1, TNFRSF10B, BDKRB1, TIMP1, GAST, PCNA, FAS, PGR, CTNNB1, BEST1, HLA-DPA1, UGT1A7, HLA-DPB1, NOD2, OPRM1, MMP14, CYP2D6, EPCAM, ACTA1, CYP17A1, CYP2B6, UPP1, AKT2, COL2A1, LDLR, NF1, ABCB1, PEBP1, SIX5, DCT, GSTP1, HDAC7, MT-CO1, CASP3, WWC1, AGER, OPTN, A2M, CXCL10, SLC9A2, CRH, FN1, CYP3A4, MIF, CDKN1A, COX6A1, PTPN13, IBSP, SDC1, MIA, IL5RA, ASXL1, TNFSF10, ICAM1, RAD21, NAMPT, IRF4, BCL6, CXADR, GFER, ABCG5, SERPINC1, CD80, NCOR1, CYP2A6, CD82, PRAME, GJB1, CSF2, KDM2A, ACAT2, ALOX5, NPPA, HLA-DMB, ALK, IL2RA, IL10, TRPC1, ABCG1, WT1, TNFAIP3, MMP2, PLA2G2A, CD74, DKK1, DEFB4A, PCK2, HLA-DRB5, CD3G, STK39, CCL3, HOXA9, IVL, FXR2, NOS2, S100A6, GCLC, AFP, PAX6, GFI1B, LPAR2, MGMT, ERCC4, GSK3B, SOX10, NFKBIA, AGT, CD69, HLA-DOA, PPIG, CCNB1, BGN, HDAC8, MMP10, EZH2, UGT2B7, PTGFR, HLA-DRB3, PTGES, NTRK3, GDNF, TUBA1B, SPI1, NTF3, STK11, HLA-DRA, GRIN1, CD28, ABCA1, CCL2, CCL11, ERBB2, LIPE, GJC2, TRAF1, BATF3, L1TD1, NCAM1, ADORA2A, TCF7L2, POU4F2, TAPBP, HIF1A, MUC17, IRAK2, TNNI3, APOA2, MMP13, ERAP1, BRCA1, NR1I2, SLC10A2, ALOX5AP, MMP3, REPS2, SF1, TFF1, NOX4, SMAD7, CLU, IL17A, VDR, HOXB4, VWF, IL18, CD38, CD40LG, TNIP3, THBD, NLRP2, CD44, SYTL4, CRMP1, RARRES1, IFNA1, CELSR3, PGA5, BABAM2, CR2, CYP1A1, PF4, F3, GLCE, CARM1, NOS3, MMP1, RRM2B, NTS, TXN, HDAC2, NQO1, NOLC1, MSLN, AR, HBB, HLA-DQA2, BMP2, IGF2, CDK4, CYP7A1, HLA-DMA, TBP, DRD2, MMP17, VEGFA, NOS1, TYR, CCR3, APOA1, IL12A, ATF3, PCYT2, JAG1, ADORA3, BAX, GATA3, CFTR, CDKN1B, PLAC1, LTC4S, PDE7A, RXFP2, CXCL5, AXIN2, RNF7, BCL2, ABCC6, NR1D1, BCL2A1, SMAD4, NGF, CYP1A2, KLK3, LHCGR, AMH, IL23A, HLA-DRB1, DICER1, PDK4, HES1, F8, CFI, PGLYRP2, EGR1, NEFL, CYP19A1, CCND1, IL1A, FMO4, SPRR1B, HLA-DQB1, EDNRB, MADCAM1, PPARGC1A, MPZ, DBH, CDH2, PHOX2A, MMP7, XIAP, SPRR3, ITGAV, BIRC2, PTGS2, MITF, BACE1, HLA-F, LIPC, B2M, RHO, FGF7, VEGFD, MICA, SNAI1, AGO1, OLFM4, RET, CCR4, BCL2L11, CYP27A1, CD14, SOX4, ATP6V0A2, KCNJ11, ATXN7, ANG, PLAT, MMP9, ELF3, PPARA, OGG1, HSD11B2, ITGA6, CDH1, GPR39, PAX3, HBEGF, MSX1, CREM, CXCR2, CRP, HLA-DOB, APOB, RIPK2, POU3F2, COL4A3, DMPK, FASLG
Column: 41598_2024_66811_MOESM5_ESM.xlsx-DiffTF_TargetGenes-Target_gene

Genes (939): FXYD5, MAST1, ICAM4, SHISA7, KLF4, ZMYND15, EDN3, KCNMA1, TBX3, VSX1, WNT7B, TNFRSF11A, SALL3, SHISA8, HOXD4, ESRRB, NTNG2, AFAP1L2, ZPBP2, TFAP2E, NGEF, CACNG2, DUOX2, HOXC13, CERKL, CDX2, ITPKA, MECOM, BCL11A, C14orf39, ONECUT2, RASAL3, BLACAT1, FLT4, BEGAIN, HOXB5, OSTM1, HAND1, RGL3, NTF4, IFNL3, KCND3, MEIS2, LHFPL3, GALNT14, KCNA7, CDH22, GRB7, NKX2-4, ITGA11, MSC, BMP4, MNX1, GRIN1, EPO, IGF2, CASR, VWA5B2, WT1, FOXA2, GCGR, SECTM1, GREM1, MT1F, INSM2, ARHGEF4, SFRP5, KCTD8, HOXC12, CABP1, DTX1, RIPK4, SV2B, HES3, DLGAP3, GDNF, HOXA7, EOMES, LAMP5, HOXC4, ANTXRL, EMX2, ASCL1, C8orf90, ADGRB1, SSTR2, CBX4, MT1H, CHAT, SCRT2, WNT6, DRAXIN, BCL11B, TRIM40, FGF8, C20orf204, GNAO1, KCNK4, HOXA5, BARX1, NFIC, FOXC2, EPHA8, PROX1, SLC30A2, RAB37, DNAJC22, CYP1B1, CRYBA2, GAD1, COL4A4, LRRC26, ACOXL, NOTUM, HS3ST2, SLFN11, PITX3, SOX18, SP8, RELN, CRHR2, EBF4, TCF21, CHD5, CHRNA3, SPON1, PLEKHN1, LRRK1, USH1G, PTPRN, SPOCK2, CDC20B, ALX3, GATA2, FOXD3, PDX1, PLEKHD1, HOXB9, DMRT2, CH25H, FOXB1, NBEA, ANKS1B, MYO5B, PSMB9, FBXL8, LHX2, WDR41, GSX2, ADRB1, BMP8A, RAP1GAP, HOXC10, CRYBG1, SOX17, SLC35F3, BRINP2, SLC17A7, DLGAP4, PPP2R2C, POU4F1, GPR12, SIX2, OTOP3, IHH, GALNT9, GATA3, OTOP2, LHX8, NOL3, ZACN, GJD2, NRXN2, CRTAC1, ELMOD1, IRX4, UTS2R, PHF24, GMPPA, IMPDH1, GXYLT2, KIF1A, ARHGAP20, MSX2, HOXA10, WRAP73, KCNC4, TFAP2A, PURA, PNPLA5, HES2, HRH1, KISS1R, DUOXA1, ADCY8, HELT, RAB3IL1, RTN4RL2, HMCN2, EBF3, RIMS4, ATP1A3, ARX, CDKN2C, DLX4, MPPED2, OSR2, ESR1, TMEM176B, SP9, KCNQ1, CRHR1, LYL1, PRAC2, SIM1, TCF15, NKX3-2, CBLN1, MUC12, NKX2-2, METTL1, FBXO41, KLF14, PTPRU, MYT1, FLT1, EFNA3, DOC2B, RBFOX3, ALOX5, SLC38A4, HBA1, EVX1, DLX6, AMER3, THPO, CBFA2T3, PRDM13, ATP8B1, IRF5, ATF3, BUB3, CASZ1, NGFR, CYP26C1, ADAMTS18, UNC5A, GATA5, PROB1, DBX2, TMEM233, DNER, BNC1, GRIK3, NTSR1, ZBTB7C, SOWAHB, MMP25, ENTPD2, C1orf53, LHX9, BHLHE22, SYT2, CPZ, HHEX, PAH, GRID2IP, NPM2, SOX14, LRAT, SLFN12L, SLC32A1, EVX2, SPR, ARRDC2, ITGB2, PSMB8, HRK, RET, HMX3, ASCL4, CLDN7, CALCA, ANK1, EPAS1, SLC9A3, ROBO3, FOXO6, A4GALT, HOXC6, HTR6, VAX1, RTBDN, TMEM132E, NR2E1, PLAAT5, CACNA2D3, LY6H, C1QL3, HS3ST4, NAGS, PIP5KL1, NR5A2, CRLF1, POU4F2, PLPP4, SLC18A3, SPAG6, ABCA7, TWIST2, HOXC8, FOXD1, GNAS, PRAC1, TBX20, PAPLN, NR4A2, SLC6A20, FGD5, WNT11, PRDM12, MEGF11, TBC1D30, FOXL2, ISG15, STMN2, TRIM15, SFMBT2, LHX3, PHACTR3, OTOP1, OPA3, ADAMTS8, TRADD, WNT10A, TLX3, STUM, RIMKLA, DUOX1, CARTPT, CYS1, NKX2-3, VSTM2A, EN1, GSG1L, TTBK1, VSTM2B, RAX, UCN, GPAT3, FBXO44, NR5A1, ASTN2, PNMA8B, PYY, FOXC1, CGREF1, PAX3, KCNH3, RASGRF1, PDGFA, TAC1, CYP26B1, STAC2, PCGF1, LBX1, KRT7, FGF5, ZDBF2, PGR, CELF4, MAFA, GJB6, FSTL4, LRRC38, PRDM14, KLHL35, EFNA1, HOXB2, PRRT4, ISL1, PDGFRA, GDF6, DGKG, FMNL1, FOXL1, TLX2, DLL4, HOXA3, NRN1, FOXL2NB, KCNK1, NSG1, NPAS1, SLC4A11, PRRX1, NEUROG1, LBX2, HLF, RASSF5, HOXB13, TBXT, SLC6A11, KCNK17, NKX1-1, OLIG3, IGSF9B, WNT5B, ARHGAP27, NEFH, C1QL1, ST8SIA5, HOXD11, PPARA, HPSE2, TBX2, LARGE2, HOXD10, PPL, MCOLN2, SCN4B, SPEG, ADGRA2, ACSS1, LMX1B, GLP1R, EMX1, GUCY2D, TSHZ3, SLC6A5, ISL2, SP5, SYCP2L, TGFA, TBX1, EN2, CHRD, TTC6, SHOX2, CR1, FOXI3, CPT1A, ATOH1, ITIH5, RAP1GAP2, SP6, NKX2-1, HOXB8, MAFB, GAS7, FLT3, BARHL1, TMOD1, NXPH4, ITGB4, WNT10B, BHLHE23, ESRP1, EGR4, SLC1A2, SLC60A1, ATP2B2, LTK, BCAN, MT1M, PRPH, HPCA, JPH3, DIO3, DMKN, RCAN3, SIX1, HS3ST6, KCNK13, HLA-B, RSPO1, GLIS1, SHTN1, LRRC71, PMEPA1, CNIH3, KLK1, GBX1, WNT1, LGI3, TFAP2B, DMRT3, OR2I1, FOXE1, PSD2, PRR35, YBX2, OVOL1, TLX1, KCNA2, FOXN4, NFIX, MMP28, RASAL1, ABR, TUBB4A, INHBB, CUX2, THSD7B, CGB7, CYP26A1, ADCYAP1, MLXIPL, SOX7, LHX4, DUSP8, CXCL16, CBX8, ALDH1A2, HEY2, IKZF3, LINGO3, PRDM1, TRIM67, TBX21, ABCC3, PAX6, IGSF21, TBX18, MCIDAS, DSP, WNT3A, FGF3, SLC9A2, BARX2, OTP, DOCK3, FLI1, ISLR2, SRCIN1, TMEM210, OLIG2, HMX1, TIPE3, STOX2, BMP1, UTF1, GPR4, RAB11FIP1, NODAL, FGF17, AHSP, ECEL1, CHRDL2, GJB3, NEUROD2, NWD2, FOXL3, SLC25A48, PAX9, SHOX, SLCO4A1, DLX3, SKOR1, SHMT2, AATF, ZFYVE28, FOXF1, NPHS2, PLK5, HOXB3, SLC18A2, ARHGAP9, PYDC1, ISM1, CACNA1E, LHX1, PTPRT, ADCY4, SLC26A5, FGF4, CATSPERZ, SKAP2, HLX, SLC24A4, HOXA13, ANKRD34B, KIF26A, ALX1, SLC30A3, TAP1, ALX4, MYOD1, MICB, CYP27B1, RSRC1, NXPH1, RASEF, NPR3, DMTN, BNC2, GATA4, TUBA4A, OSBP2, CHRM1, GAD2, FOXG1, PRDM6, HOXD12, PITX2, FOXQ1, INTS12, MSX1, WNT2, NOTO, ERFL, SFTPC, GRID1, INSM1, NGB, TFAP2D, NTF3, KAZN, LEMD1, DLGAP2, ARID3C, IFNL4, NKX3-1, SIM2, SPEGNB, ARHGEF1, NAT16, NELL1, GFI1, HOXD9, OTX2, PHOX2A, TMPRSS2, SLC12A5, PDE4A, SPTB, GOLGA7B, LORICRIN, FEV, HES5, TBX5, PTF1A, PRDM8, MT1E, ADGRA1, BICDL2, ST8SIA3, GSC, ZDHHC22, NCCRP1, SHISA3, C1QL2, PAX8, TFAP2C, CABP7, KCNA1, CTDSP1, GFRA2, GRHL3, SLC24A3, TNFRSF8, SIX3, HOXC9, HBM, FIGLA, UNCX, HOXA6, B4GALNT2, GCM2, PRDM16, PAX2, SIX6, GDF7, FEZF1, NDRG4, FAM43B, FOXA1, ADRB3, RUNX1T1, BSX, DLX2, NTRK1, LAMA3, MYRIP, FEZF2, FAM120B, OSR1, PLEC, PITX1, HOXD3, CTXND1, TJP3, HMX2, CPXM2, ONECUT3, POU4F3, SPON2, IQSEC3, VSX2, DLX5, RIPK3, NKX6-2, PTPN3, HOXD13, EBF2, PTGDR, COL4A3, IFNLR1, UBE2QL1, SLC7A14, HNF1B, DLL1, VGLL4, GJA3, DNAJC5G, SLC6A17, FBXO17, MT1A, FADS6, CDKN2A, BMP8B, SORCS3, CPLX1, DNAI3, BMPER, BAIAP3, LHX6, PANK4, ATP6V1C2, NEUROG2, DMRTA2, TP73, FOXE3, HOXC11, KCNS3, TBX15, FOXI2, MCOLN3, OVOL2, NKX2-6, FAM78B, MZB1, NKX6-1, HAND2, NTN1, FBXO2, NRG2, ULBP1, CFAP99, FAM163A, LMX1A, NPTX1, NTN4, SCN5A, SRP68, ANO1, CHST8, PAX1, RPP25, ADRA1A, RBP4, TMEM176A, LHX5, TRIM72, COMP, PDE2A, ALOX15, COL15A1, B3GNT9, STK3, CPEB1, OR4D1, KANK3, SLC35F4, NKX2-5, GALR1, TNK1, TMEM271, TMEM215, CDCP1, TAP2, TMEM59L, ESPN, SLC26A4, DLX1, GRP, TRH, NPPC, ULBP2, S1PR5, HOXD8, TMEM171, IRF4, C1QL4, HOXB6, ASCL2, HOXB7, BSPRY, CDK5R2, EVA1C, RAB6D, NEUROG3, BEND4, PCBP3, LINGO1, MEOX2, MAPT, FOXF2, PAX7, TCF24, CNNM1, SHH, SFTPD, FOXB2, GABBR2, CAMK2N1, HOXA4, FGF19, HTRA1, SELENOV, TRIM7, PLXNA4, HOXA2, ELFN2, NPNT, HES4, MKX, NRIP3, TSPEAR, ARHGAP45, GLB1L3, GSX1, GALR2, VENTX, HOXB4, ESRRG, ALDH1A3, MAD2L2, EPOP, GRAMD1B, RNF39, TMEM54, MT1B, ALOX12B, HBQ1, HOXD1, TLE2, TAL1, ACTA1, CCNO, DRGX, FRMPD1, PPP1R14C, HOXA11, INSRR, MT1G, DIPK1C, NFATC1, BARHL2, NKX2-8, CIITA, MAL, HR, GP1BB, BATF3, SYT7, HOXA9, HSF4, RUNX1, NHLH2, DUOXA2, SEZ6L, GPR137, SKOR2, TUBA4B, MAB21L1, PRSS3, EIF4E1B, OCA2, GRIN2C, ETV7, PRR15, IRF8, CYP24A1, FAM181B, DBX1, EPHA10, TBR1, HOXC5, DRD2, SLC6A3, S100A10, SNAP91, CBR3, ABCG4, TBX4, C2CD4A, FRG2C, LEF1, HOXA1, VAX2, GATA6, NFIB, RUNX3, C11orf96, PRKCB, TRIM47, KCNQ3, FIBCD1, ARFGEF3, VGLL2, PHOX2B, ICAM5, FBXL16, SPINT1, CD1D, CCKBR, CA10, SATB2, NKX1-2, SAMD11, HCK, VWA2, STC2, HBA2, ZNF503, SNCB, ABCC8, NFIA, OCLN, SLC4A8, ASIC2, FOXD2, NEUROD1, SLC6A2, GALNT6, THBD, NPHS1, KCNN1
Column: 41598_2024_66811_MOESM6_ESM.xlsx-Table_S4-Gene_ID

Genes (929): STK3, PSMB9, CCKBR, KCNK1, NXPH1, EFNA3, LEF1, ZMYND15, CHAT, HOXB6, ADRB3, HOXC9, RNF39, KCNQ3, PAX3, KCNA7, ULBP2, CRHR1, SV2B, NAGS, TCF21, HS3ST2, GRHL3, DLX1, BEGAIN, CTXND1, DLX4, MEIS2, KCNQ1, ALX4, SP5, PCBP3, SLC18A3, BCAN, CYP26B1, PDE4A, MSC, NEUROG2, LGI3, EBF2, TMEM215, ITGA11, PPP2R2C, TTBK1, ATP6V1C2, GAD1, KCNA1, HOXD10, FAM43B, C1QL1, ANK1, TAL1, ESPN, SLC4A8, TFAP2E, OSBP2, FBXO2, SOX14, RASAL3, PHACTR3, OSTM1, CHRNA3, FBXL16, GATA5, SLC6A11, PTPRT, USH1G, ASCL2, LYL1, BCL11B, PRSS3, NCCRP1, TBX4, WDR41, GDF7, HES4, CPT1A, LAMA3, SKAP2, ADGRA2, HOXC4, NFIX, HLF, FGF17, FLT1, A4GALT, HOXA3, CARTPT, S1PR5, OTOP3, CYP24A1, HOXD13, LMX1A, DLX3, ADCY4, TMEM233, ALOX5, S100A10, UCN, SNCB, CRLF1, CPZ, OTOP1, FOXG1, SOX18, ARID3C, RIMS4, GJB3, DLX6, ANTXRL, ALX1, PRDM12, CACNG2, FRMPD1, BMP8A, CRHR2, SLC1A2, LAMP5, PROB1, TMEM132E, HOXD8, SPEG, UTS2R, PYY, TBX1, INHBB, ADRB1, EBF4, SSTR2, DOCK3, MYRIP, NFATC1, MCOLN3, FSTL4, VWA5B2, GXYLT2, FOXL1, COL4A3, OSR1, PRAC1, TAC1, CABP1, LHX3, TMEM171, PDX1, TLX3, GOLGA7B, TBX5, TWIST2, BSPRY, GP1BB, GRID1, ALX3, ELMOD1, BARX1, ASTN2, TBX3, EPO, BMP4, NODAL, GCM2, POU4F2, ANO1, NPR3, NKX2-3, VGLL4, HOXB8, MAD2L2, INSRR, GJD2, BUB3, SPON1, ATP1A3, HOXD12, SLC24A4, RASAL1, NBEA, PRDM6, ESRP1, NKX6-2, SEZ6L, PDGFRA, LINGO3, NTN1, FOXB1, FAM120B, SLC9A2, COL4A4, PDGFA, TUBA4A, TRIM40, GABBR2, PRDM13, HOXA7, HCK, SHOX, SIX6, HMX2, PRKCB, IGSF9B, MAPT, GDNF, PRRT4, LRRC26, MEGF11, MPPED2, ABCC8, TFAP2D, FOXE1, FOXC2, PRDM14, GSX1, GRP, ADAMTS8, DOC2B, VSX2, RGL3, NEFH, CERKL, BMPER, SLC35F4, HOXA13, HMX3, HR, GFI1, ARHGAP27, SLC38A4, IFNL3, MKX, MYOD1, ABR, EPAS1, LHX1, TGFA, EVX2, OCA2, GALNT6, NKX2-8, PAX2, PLEKHN1, SRP68, NPPC, IQSEC3, EDN3, HOXC13, STUM, ADGRB1, SHISA3, PHF24, CHRDL2, ONECUT3, FGF5, SLC24A3, ACOXL, PURA, ZPBP2, HOXC10, NWD2, MMP25, SLC18A2, DNAI3, PTF1A, SLC6A3, DIO3, PROX1, MYO5B, HOXC8, ADGRA1, SCRT2, PTPN3, FLT4, NKX1-2, LHX4, GLP1R, STAC2, GDF6, HNF1B, NOTUM, NKX3-2, HRH1, NTRK1, RIPK4, TSHZ3, PRR15, RTN4RL2, GPR137, ARHGAP9, EPOP, TNFRSF11A, IHH, MT1M, SIX3, DLGAP2, DMRT2, BICDL2, FGD5, ATOH1, EBF3, OR4D1, SLC35F3, TBX2, NGB, UNCX, ANKRD34B, TIPE3, BATF3, CELF4, DMKN, CAMK2N1, LHX8, NKX2-6, RBP4, VWA2, SLC6A17, UBE2QL1, DMRT3, SECTM1, HEY2, GSG1L, GATA4, KLHL35, CHD5, NEUROD1, UTF1, TFAP2A, KCNH3, HES2, ASCL4, RUNX1, LINGO1, HS3ST6, ESR1, NKX2-1, SIM2, TAP2, ABCC3, TRH, FBXL8, TBC1D30, EVA1C, IFNLR1, FGF8, KAZN, DNER, FOXN4, CCNO, MNX1, LRRC38, PSMB8, PITX2, DNAJC22, WNT7B, ADAMTS18, ARHGAP20, DGKG, EIF4E1B, C1QL4, ISM1, CALCA, FOXE3, GSC, FGF4, ITPKA, ZACN, CH25H, PRAC2, NOTO, RAP1GAP, SRCIN1, SLC12A5, CIITA, SP8, MAST1, HS3ST4, ARX, CASR, TJP3, ST8SIA3, TMEM210, SLC6A5, PRPH, NPTX1, ATP2B2, STC2, ICAM5, TUBA4B, IKZF3, FEZF1, DMRTA2, SPINT1, TBX20, SFTPD, GMPPA, MEOX2, FEV, NR2E1, SLC17A7, LHX5, ADCYAP1, PTGDR, TBX18, HPCA, SOWAHB, EFNA1, SPEGNB, ZNF503, TUBB4A, DUSP8, MCOLN2, RAB37, FOXQ1, DSP, MLXIPL, EOMES, SHOX2, ISLR2, NTF3, RUNX3, NEUROG3, HOXB7, FXYD5, OLIG3, BMP1, WNT10B, MT1B, NRG2, PAX6, POU4F1, NEUROD2, CHRM1, BARHL2, PRDM1, CACNA1E, NPM2, GCGR, AFAP1L2, PAX9, RIPK3, LTK, VAX1, CGREF1, DBX2, TMPRSS2, NKX2-5, STOX2, KCNK4, MT1H, BMP8B, RUNX1T1, DRAXIN, UNC5A, CPXM2, C1QL3, SOX7, ATF3, LHX9, SKOR1, GATA6, HPSE2, GPAT3, CDKN2A, RPP25, FIGLA, COL15A1, NGEF, OTOP2, CBLN1, ISL1, TFAP2B, TMEM176A, TMEM54, WT1, SFMBT2, TLE2, NHLH2, FOXA2, SLC6A2, B4GALNT2, LBX2, THSD7B, SOX17, KIF1A, ACSS1, SLC25A48, TBXT, GAD2, GATA2, ARRDC2, FOXA1, FOXD2, COMP, KCNS3, THPO, FAM181B, PLPP4, INSM1, SLC6A20, GRAMD1B, PHOX2B, SLC32A1, CYP1B1, HOXA5, TSPEAR, KCNK17, DIPK1C, SLC4A11, EVX1, HOXD11, SFTPC, FBXO41, IRF5, NFIC, TRIM67, ZFYVE28, NTF4, CASZ1, KLF14, FLT3, HOXA4, ELFN2, SNAP91, ESRRB, FGF19, GNAO1, HOXB13, AATF, TBX21, METTL1, HOXD4, ADRA1A, IRF4, B3GNT9, FRG2C, FOXI3, KLK1, KCNK13, CDK5R2, CRTAC1, EPHA10, EMX2, NR5A1, GFRA2, NPHS2, ROBO3, MMP28, PSD2, TCF15, RCAN3, HMCN2, SLC30A2, KRT7, INTS12, HES3, AMER3, FOXD1, MAB21L1, HBA1, PNMA8B, SLC7A14, TBX15, RASSF5, CLDN7, TNFRSF8, SLC60A1, CD1D, CYP26A1, LY6H, CABP7, HLX, C20orf204, KCNN1, TMEM176B, CA10, WNT5B, TTC6, WNT10A, VENTX, MT1A, ESRRG, NSG1, RASEF, HOXA6, GREM1, NDRG4, SLFN11, NR5A2, ASIC2, ZDBF2, ITIH5, HBQ1, NKX2-4, C2CD4A, TFAP2C, TRIM72, SALL3, HRK, SLCO4A1, SCN5A, DLL4, FLI1, NKX6-1, TBR1, DLGAP4, CATSPERZ, IGF2, BAIAP3, TLX1, GBX1, FAM78B, FBXO17, BEND4, DLX5, PPP1R14C, TMEM271, CBR3, NELL1, OVOL2, ULBP1, HOXA11, DUOXA1, HBA2, BHLHE22, ISL2, DNAJC5G, NRXN2, MT1F, SKOR2, PITX3, DRGX, ALDH1A2, OR2I1, EPHA8, BARHL1, C14orf39, KCNA2, PGR, WNT2, LRRC71, MICB, OTP, PTPRN, PLEKHD1, CBFA2T3, CRYBG1, WRAP73, NFIA, GPR4, NPHS1, SPOCK2, PRRX1, FMNL1, CDKN2C, FOXD3, ALDH1A3, RAB3IL1, CHRD, FOXF2, PLEC, HOXA9, GLB1L3, SPON2, HOXA1, ALOX12B, IMPDH1, SPAG6, NEUROG1, PAPLN, SHH, GALR2, SHISA8, SLC9A3, ATP8B1, ACTA1, YBX2, GALNT9, NTN4, RTBDN, PCGF1, ARHGEF1, CPLX1, VSTM2B, BLACAT1, GSX2, RBFOX3, FIBCD1, SHTN1, BHLHE23, LHFPL3, EN1, MAFB, DLL1, PAX8, NKX2-2, SYT7, SATB2, FOXO6, RET, DMTN, WNT11, TP73, PTPRU, PRR35, EGR4, HOXB5, RAX, PLAAT5, PAX1, MT1E, SIM1, PAX7, RAB11FIP1, KCNMA1, DLGAP3, ZDHHC22, CGB7, OPA3, HOXD3, CYP26C1, ONECUT2, DTX1, ECEL1, NPNT, NGFR, SFRP5, CBX8, TMOD1, NAT16, SLC26A4, SYT2, GATA3, PYDC1, ARHGEF4, SYCP2L, FOXF1, PRDM16, MZB1, HHEX, GRIK3, EN2, ITGB2, C11orf96, LARGE2, OVOL1, GNAS, HLA-B, FOXC1, HOXA10, TAP1, LRRK1, SP6, HOXA2, CRYBA2, NTNG2, WNT3A, LBX1, HOXB3, FBXO44, FOXL2NB, PLK5, HOXC6, DUOX2, OSR2, HELT, ETV7, STMN2, ST8SIA5, CHST8, NFIB, OCLN, NR4A2, PPL, GRB7, LMX1B, ENTPD2, NKX3-1, MYT1, BARX2, ASCL1, TRADD, CNNM1, HOXB4, BRINP2, WNT6, SAMD11, KISS1R, SHMT2, FOXL2, TLX2, HOXC11, HBM, BNC1, IRX4, KANK3, CDH22, GJA3, KCND3, PANK4, KLF4, OLIG2, C1orf53, HOXB2, SORCS3, SCN4B, RELN, MAL, CDC20B, PHOX2A, CTDSP1, NRIP3, DUOXA2, KCTD8, FAM163A, ABCA7, VSTM2A, CACNA2D3, MECOM, CNIH3, BSX, CR1, GALR1, RSRC1, GRIN1, CXCL16, ANKS1B, AHSP, NPAS1, GLIS1, GUCY2D, BCL11A, LHX6, ITGB4, HOXB9, PNPLA5, HOXD1, ARFGEF3, GRIN2C, ICAM4, HTR6, BNC2, HOXC5, CYP27B1, PITX1, FOXB2, GJB6, PAH, SPTB, FEZF2, ADCY8, HOXD9, SLC30A3, HOXC12, NRN1, IRF8, GALNT14, ZBTB7C, GRID2IP, MSX1, ALOX15, HAND2, PIP5KL1, SELENOV, CFAP99, ISG15, PLXNA4, RIMKLA, SIX2, HTRA1, KCNC4, EMX1, THBD, LHX2, CDCP1, LEMD1, NTSR1, DBX1, CPEB1, LRAT, MT1G, VSX1, POU4F3, SP9, RAP1GAP2, KIF26A, RSPO1, C1QL2, NKX1-1, DLX2, PMEPA1, CUX2, HAND1, DRD2, HSF4, MAFA, PRDM8, VGLL2, OTX2, INSM2, IGSF21, ABCG4, CYS1, HMX1, IFNL4, MCIDAS, FOXI2, JPH3, MSX2, TNK1, DUOX1, HES5, RASGRF1, WNT1, CBX4, SLC26A5, FGF3, SIX1, NXPH4, PPARA, RAB6D, TRIM7, SLFN12L, TCF24, PDE2A, VAX2, CDX2, SHISA7, SPR, GPR12, TRIM15, MUC12
Column: 41598_2024_66811_MOESM6_ESM.xlsx-Table_S4-Gene_Name

Paper: PMC11239875
